Paper: PMC9648417
Source: Rummagene, which extracts columns of genes from supplementary tables. Genes are given as human symbols even where the study used another organism, and not in the table's order.

Column: crc-22-0192-s03.xlsx-Annotation-Supplementary_Table_S3_Gene_ontology_of_the_proteins_that_bind_SLFN11_before_or_after_irradiation
Caption: the positive regulation of cytokine-mediated signaling pathways (Fig. 4B, top right panel in green; **Supplementary Table S3**)  Supplementary Table S3 lists proteins that were found to bind SLFN11 before or after irradiation  Click here for additional data file
Genes (47): APIP, APOL2, ARL1, ATP6V1B2, BAG2, BCAT1, CCS, CPNE1, CRIPT, DARS1, DCTD, DNAJA1, DNAJA2, ENY2, ERO1A, GANAB, GCN1, ISYNA1, JUP, LGALS3BP, LTN1, METAP1, PDLIM2, PDLIM3, PDLIM7, PLD3, PPP6C, PRKDC, RAB7A, RIPK2, RNF114, RNF213, RNH1, ROCK2, RSU1, SLFN13, SRI, SRP19, TGFB1I1, TNPO1, TOM1, TOR2A, TRAF2, TRAFD1, TSNAX, TXNDC17, UBAP2L

Column: crc-22-0192-s04.xlsx-Annotation-Supplementary_Table_S4_Gene_ontology_of_the_proteins_that_bind_SLFN11_after_irradiation
Caption: known to be involved in IL1 family signaling (Fig. 4B, bottom panel in blue; **Supplementary Table S4**)  Supplementary Table S4 lists proteins that were found to bind SLFN11 after irradiation  Click here for additional data file
Genes (20): ARFGAP3, ATG4B, DCK, DCTPP1, DNAJB11, DNAJC7, EEF1B2, MICALL1, NFKB2, OTUD7B, PLCB3, PSMC4, RAPGEF2, RCN1, RCN2, SEC16A, TBK1, THUMPD3, TRAF6, TRIP6

Column: crc-22-0192-s02.xlsx-Sheet1-Supplementary_Table_S2_Putative_SLFN11_binding_partners_detected_after_untreated_and_or_irradiated_cells
Caption: discovered exclusively in irradiated cells and 8 exclusively in untreated cells (Fig. 4B, left; **Supplementary Table S2**)  Supplementary Table S2 lists putative SLFN11 binding partners detected after untreated and/or irradiated cells  Click here for additional data file
Genes (5): EIF3I, NPM1, PRDX5, TRIP12, U2AF1

Column: crc-22-0192-s02.xlsx-Sheet1-Unnamed_1
Genes (27): APOL2, ARL1, BAG2, BCAT1, CCS, CPNE1, CRIPT, DCTD, ENY2, ERO1A, GANAB, GCN1, ISYNA1, LTN1, PLD3, PRKDC, RAB7A, RIPK2, ROCK2, RSU1, SRP19, TNPO1, TOM1, TOR2A, TRAF2, TRAPPC14, TSNAX
